Paper: PMC7916621
Gene lists read by software from the paper's tables and supplementary files (Rummagene). Names were converted to human gene symbols, whatever the organism studied; row order is not kept.

Column: cancers-13-00725.nxml--Node_t_1
Caption: the considered regulatory interactions included in the final mechanistic model can be found in **Table 1**  Boolean functions of the CFL1 model. Depicted are the Boolean functions of the analyzed model. Interactions are described by logical connectives AND (∧), OR (∨), and NOT (¬). Linear interactions have been simplified by time delays ((-2) or (-3))TCF7L2AURKAPhosphorylated-CFL1CFL1CD44TWIST1LIMKSSH1LF-actinnewF-actinoldARP2/3KRASPI3KPRKD1RHOARAC1PAK1PAK4CDH1CTNNB1GSK3BMYCCCND1RBE2FCCNE1S-phaseAKTSTAT3Anti-apoptotic proteinsPro-apoptotic proteinsCYCSCaspases
Genes (23): AKT1 AURKA CCND1 CCNE1 CD44 CDH1 CFL1 CTNNB1 CYCS GSK3B KRAS LIMK1 MYC PAK1 PAK4 PRKD1 RAC1 RB1 RHOA SSH1 STAT3 TCF7L2 TWIST1
